Paper: PMC11600598
Source: Rummagene, which extracts columns of genes from supplementary tables. Genes are given as human symbols even where the study used another organism, and not in the table's order.

Column: 11658_2024_664_MOESM1_ESM.docx-0-Gene_name
Genes (16): KPNB1 GAPDH ATF4 HDAC6 MAP1LC3B SQSTM1 ERN1 PIK3R4 BNIP1 CTSB IRGM PPP1R15A RHEB PRKAR1A BAG3 BNIP3
